Paper: PMC5083771
Source: Rummagene, which extracts columns of genes from supplementary tables. Genes are given as human symbols even where the study used another organism, and not in the table's order.

Column: 12020_2016_Article_1019.nxml--Antibody
Caption: (Hk2, Gck) and Pfk was significantly lower in muscle (p = 0.012, p = 0.0**3**)  Gene expression of targets of lipid and glucose regulation in muscle, liver, subcutaneous and visceral adipose tissue of Tfm miceSymbolACACAFASNSCD1LPLLipe
Genes (9): ABCA1, ACACA, APOE, FASN, G6PD, GAPDH, GCK, HK2, SLC2A4
